Paper: PMC11984278
Source: Rummagene, which extracts columns of genes from supplementary tables. Genes are given as human symbols even where the study used another organism, and not in the table's order.

Column: 12885_2025_14051_MOESM1_ESM.txt--gene
Genes (2189): KRT8, KLF5, RPS16, PRKD3, NKG7, CYB5D1, CYSTM1, RPS6KA5, SKAP1, NFIB, BMP1, SLC25A6, ALOX5, TNFAIP6, GPBP1, CEBPD, RNASE1, PSD3, NHERF2, CCNL1, AQP1, JMJD1C, CYP3A5, HPGD, LIF, SLC11A1, ERLEC1, COL4A1, ZEB2, SLAMF8, MCTP1, PIK3R1, CLEC7A, ELF1, TSPAN3, TACSTD2, ANXA5, ITGAV, ID3, PPP1R15B, DUSP5, LMO4, DHCR24, STAT3, FBLN2, HNRNPDL, RETN, LIMS1, OLR1, CDC42BPA, MYL12A, CPE, EVI2B, LSM4, VIM, IKZF3, FBN1, RPS15A, FERMT2, FCGR1A, NCF2, SLC44A1, KIT, NTRK1, SERPINA1, ERG, PRSS8, SELENOS, SLC25A3, RAB32, NCOR2, ABRACL, EVL, TAPBP, TRIOBP, IER3, SRRM1, COL15A1, SNTB2, LAMC1, PNN, RUNX3, VMP1, PDE4D, CHCHD2, NDUFB2, HES1, GPI, EMB, CCR7, LGALS2, ITGBL1, FAM133B, USP15, CYBB, UBA52, PLEKHG1, AKAP13, LAMB3, CAV1, SOX7, MPZL2, MRC1, ETS1, PDCD4, SMIM22, CD44, PDLIM5, MMRN2, QKI, ITGA5, KCNH2, PLEKHA2, TXNDC11, CDC42SE2, CMBL, TAF1D, H4C3, CCL2, CCL20, PPT1, PKP4, XBP1, TLN1, CD14, M6PR, TPI1, NMT2, MMP9, RPLP0, PRKAR1A, COL1A2, SPOCK1, PAG1, UBB, CLDN5, EPCAM, CRISPLD2, BCL2A1, SLC8A1, MYOF, APOE, SCAF11, CDCP1, MAOB, FNDC1, CCL3, H3-3B, TENT5C, RPS24, CRIM1, TRIM22, CHD1, PLXNB2, TMEM258, NR2F2, BIRC3, HIF1A, GPR183, ERRFI1, CXCR4, NDUFS5, CNRIP1, FCGR3A, CKS2, RCN3, CCDC50, SEC11C, MBNL1, NSA2, ZNF644, FYB1, TMEM176B, FUS, EMP2, ACKR1, CXCL10, ADGRG3, MCAM, GSPT1, ZEB1, MT-ND2, SERPING1, CD55, SHROOM3, HNRNPA1, RPL18, AKAP1, CD79B, HNRNPUL1, HACD3, IKZF1, C1QBP, BICC1, EGR3, FAU, ACTG1, TM9SF3, SORL1, BASP1, HLA-F, VWA1, LAMA3, GALNT6, GRINA, SLC39A8, OST4, FAM114A1, DYSF, SOX4, CD200, RPL39, AIF1, CREBRF, MRTFB, FLNA, TOB2, NUCKS1, TTYH3, HLA-DMA, ADGRA2, EIF4B, TJP1, CLEC5A, YME1L1, ECHDC1, ASS1, ZNF683, S100A4, TINAGL1, CRIP1, COL5A2, CFLAR, CD3E, CPA3, EEF2, RND3, STXBP6, HSD17B12, CAMK4, CMPK1, IGFBP5, IGFBP7, TSC22D1, SH3PXD2A, NFAT5, COX8A, PLS1, SKIL, ADAM15, LTBP1, PLAAT3, SLC25A5, SERPINB5, SERPINB9, TPD52, CTSG, ETS2, SPINT2, RBM8A, PLOD2, HDGF, RPS19, SAMHD1, SQSTM1, PREX2, ARID5B, MAP3K2, MAP4K4, PHLDA1, YWHAQ, FILIP1, ARHGEF6, TLE4, LCK, TPM2, ARIH1, NFIA, GALC, SNX10, LDLRAD4, AOPEP, PKP3, MAFB, CDKN1A, DDR2, HTRA1, EFEMP2, NFE2L2, MMP2, FTH1, ZBTB1, GCSAML, PPP1R18, LILRB2, PDGFA, CCL28, HMOX1, HSD17B11, ECM1, MT-ND4, EDIL3, PPP1R12A, IL2RB, LEO1, MYDGF, PSMB9, CNOT6L, PTP4A1, SKAP2, AGR2, ITGA6, CYYR1, KLRC2, ATP6AP2, SMCHD1, YPEL2, ASAH1, EMILIN2, PSAP, PRDX5, GBP5, SET, CD9, COL10A1, ENPP2, MSR1, GARRE1, LAIR1, TOP2A, CSRNP1, SPARCL1, KCNJ15, PEBP1, CYTH4, CYCS, NR4A3, ZBTB38, MT2A, PA2G4, RAB11A, RPL26, CPM, FOSB, ST14, DSTN, ARHGAP23, IL1R2, GNAI3, PTPRF, TSC22D2, MKNK2, HNRNPA2B1, MICAL2, SDS, ADGRL2, SNU13, TNFSF13B, MARCO, SELENOW, KLF2, PRRX1, IFRD1, NOSTRIN, TFRC, AQP9, PLAAT4, MXD1, SEMA3F, PDLIM7, TPM1, MYCBP2, PSME1, PRRC2C, PDK1, PLXNC1, CALU, FMNL1, BGN, LAX1, SDCBP2, IL1RAP, APRT, NFIX, PDGFRA, ADAMTS1, SLC25A37, YES1, CXCL9, PAWR, RPS18, AFAP1L1, MMP19, COL7A1, BPTF, COMMD6, PRPF38B, RPL32, APP, RFLNB, ARHGAP24, TYMP, TMCO1, LTB, RANBP2, CD68, CAVIN2, CDH13, CLEC11A, RAB13, YPEL3, CD320, RNF13, RPS11, CFI, NSUN6, CTNNA1, LGALS3, CCT6A, PHB1, RPL18A, SULF2, CEP170, SLC2A3, ITGB1, UQCRB, RBMS2, VCAN, PCF11, RPS17, RPL11, CD3D, HLA-A, COL11A1, CBLB, CD37, P2RY13, COL12A1, CD22, JOSD1, S100A13, DPYD, WDR74, SERTAD1, HCAR3, CSF1R, MEIS2, FAM107B, SRP14, EFNA1, LGALS1, SLC12A2, PLCB1, LUC7L3, NOP58, JCAD, DGKH, MYL6, VCL, HAVCR2, MGST3, PDIA4, KIAA1217, RASGRP3, GZMB, MT-ATP8, LITAF, FILIP1L, DNTTIP2, SRSF5, SLC16A3, HCK, NLRP3, MANF, RBM39, EEF1A1, STK17A, TNS1, BCAM, IGFBP6, NUPR1, PPIF, VPS13C, EMP3, FNBP1, ATP6V1B2, RPL37A, TAGLN2, EHF, COX7C, TGFBR2, CLIC4, ARL6IP5, GK, MT-CO2, NFIC, CNKSR3, FLNB, RPL36, BTK, CDH5, MRPL33, KRT18, ERBIN, GOLGA4, MXRA8, AKAP12, OLFML3, HLA-DRA, GLO1, SP110, IRF8, NNMT, MT-CYB, MT-ND5, CEBPB, COTL1, CALR, SPINK1, CD53, COL5A1, CTSB, MT-CO3, TNFAIP1, FCRL5, TNFAIP2, FKBP4, CLEC2B, FPR3, P4HA1, GNB4, SERPINH1, CLU, SLFN5, HNRNPF, SLIRP, PPIC, C12orf75, CDC42EP1, TAMALIN, ABHD17C, CAVIN1, EVA1B, GSTO1, MBOAT7, CD96, ZBTB20, H3-3A, CHST12, IGFBP4, NSMCE1, LIPA, CD40, SUB1, RAB21, TCEAL4, TAP1, VCAM1, KATNBL1, ADAM8, CSRP1, RAI14, WSB1, PTGS2, MUC5AC, CAP1, NAMPT, GPX8, TLR4, SPCS3, TIMP3, EHD2, GMFG, GNAI2, SOX9, PSMA7, PECAM1, MFSD1, CTTNBP2NL, MFAP4, HMGB1, LMNB1, MFGE8, ZNF331, HMGB2, CD48, SASH1, HLA-C, MX2, PON2, BSG, PCBP1, ARPC1B, NFKBID, DSG2, TP53INP1, DCN, PNPLA8, S100A16, ROCK1, EIF3L, MDH2, HECW2, CD248, CXCL1, SEC14L1, SMIM14, FARP1, MITF, CAMK2N1, CTTN, ANTXR1, CDC42BPB, MSRB3, TXNIP, PPP1R10, RPL9, THBD, FCN1, PTGS1, CSF3R, GPC6, MS4A7, PIP4K2A, FCGR2B, GAPDH, CDC42EP5, MYL9, CLDN4, IFIT2, PIM2, FXYD3, EBF1, EFHD2, RPL3, STX3, ATP5F1D, C1S, PPDPF, VAMP5, N4BP1, TNRC6B, BHLHE40, GATA2, MUC13, PTPN22, ARL6IP4, SGCB, AKNA, ITGA2, HLA-E, CPNE5, SEMA6A, C19orf33, KMT2E, AEBP1, PSME2, TGFB1, RAB31, SEMA4D, HLA-DQB1, TAGLN, CAPZA1, ANPEP, BCL6B, MME, NBN, PPP1R14B, TRIB1, DIAPH1, PTPRC, C1QA, BACH1, EIF5A, CSF1, ADGRE5, WIPF1, UBE2B, RPS9, LGALS4, ARPC5, PGK1, DDX5, ESAM, PDIA6, DSE, HCLS1, LAT2, BNC2, HERPUD1, CD52, LAMC2, PARK7, APOC1, NQO1, MAL2, SNRPF, COX5A, MMP1, VASP, UBE2D1, RGS2, TACC1, TMOD3, METAP2, TRIM2, PTPRB, ATP1B3, RPL34, CPVL, SH3BGRL, MT-CO1, STAB1, PSCA, PBX1, RAN, CD63, SYNPO, TIE1, ARGLU1, NDUFB9, SACK1H, MMRN1, CHMP1B, PLS3, NUCLEOLIN, DGAT1, CLEC2D, RPS26, CD3G, RGCC, CYBRD1, ITGB2, A2M, IL32, RHEX, LIMS2, BACE2, CXCL16, PRCP, LCN2, DOCK9, FOXP1, TPSD1, EIF1AX, MAF, CD79A, YAP1, EIF3A, JAM2, BRD2, ADGRF5, MTDH, DUSP1, RBM25, MATN2, FGD4, STEAP1, CNN3, SEL1L, CCR1, EPB41L3, PTBP3, PRDX2, CTSZ, LAMP2, MAP2K3, PLA2G7, SEPTIN11, THSD7A, PLEC, PPP1CB, RPL31, LEPROTL1, TSPAN1, SMAD1, MBNL2, EHD4, MIDN, CAPNS1, ALCAM, ACTG2, NAV1, PARVA, LIPH, ATP2B1, SLCO2A1, ZFHX3, LMCD1, FRMD6, OSM, SAMSN1, UPP1, PREX1, RPL10, AHI1, INSIG1, B4GALT5, ATP5F1A, ANKRD11, IRF2BP2, PARP14, LDLR, G0S2, LMNA, LSM7, RPL23A, LAPTM4A, SPRY1, SCD, RAMP2, SERPINB1, STRBP, RPS27, EMCN, KLK7, CMTM6, PRR13, RPL6, LAMA4, RAB11FIP1, STARD10, AMOTL1, SESN3, COL6A2, ERBB2, PLPP3, GNAQ, PLEKHA1, AAK1, NOP53, BANK1, PHACTR2, C5AR1, CLIC1, MT1G, SPOCK2, PLEK, STOM, GOLM1, SOX17, CD59, CCDC85B, PABPC4, SLC6A14, TRAK1, DDX3X, TAX1BP1, CXCR1, GNG12, DCUN1D3, NRP1, SHROOM4, SCARB2, CCL4L2, PEAK1, PLCG2, CADPS, ENO1, THY1, ATXN1, PLEKHO1, INHBA, ID4, SCPEP1, EIF4A3, RPL22, LGALS9, SON, CXCR2, ARRB2, PTPN14, HLA-DMB, THBS1, SEPTIN7, METRNL, CKLF, PRDM2, EDF1, RHOQ, ICAM2, C11orf58, RPS8, SOD1, CYRIB, SULF1, DNAJB4, STC1, DKK3, HLA-DRB5, LMAN1, RPL15, RHOBTB3, STMN1, TUBA1A, AP1S2, EPB41L2, NTM, MYO6, PYHIN1, EEF1B2, S100A9, CDKN1B, CREM, KLF4, AURKAIP1, PDE4DIP, UQCRH, ATG3, AKAP9, CSTB, DUSP2, HNRNPAB, MBP, DDR1, FER, RPS4Y1, EID1, HPGDS, FGL2, RPS2, UGCG, GIMAP6, EZR, EMP1, CTSK, ADGRE2, LIFR, SLFN12L, ZNF267, ROBO1, GRB10, TMEM204, RRAS, JAG1, DUSP23, IL3RA, ZBTB10, HOPX, FN1, VAMP8, APOL6, MALL, ECSCR, PAPSS2, RPS4X, AMD1, VPREB3, PRKCB, RASSF5, TSPAN7, CCND2, DOCK2, RPL35A, CAST, PAPPA, PRKDC, PROK2, SDC2, RPL29, CD86, LSP1, VPS37B, UQCRQ, RNF149, RNF24, SRSF3, RPL17, RRBP1, SHE, TCF7, CTSW, TNFAIP8, RAB30, GOLGB1, CD2, RPLP2, LILRB4, GCA, PTPRM, CD300E, RPL7, ZFYVE16, FCRL1, SFPQ, EDNRA, GADD45B, RPS3A, ICOS, TGFBI, RGS3, RGS1, PDPN, DIO2, HMGCS1, GCNT3, STEAP4, SRSF2, PRDX1, SSPN, GPNMB, PCBD1, ACTR2, RSRP1, GDF15, PIGR, MT-ND6, COL14A1, RPS12, PLXND1, CHD2, UACA, NID2, TUBA1C, SLC15A3, LY96, STAT1, TXN, HLA-DQA2, FABP5, TUBB, RPL37, EIF3G, CPEB4, OCIAD2, RPS28, RAPGEF5, ATF3, LUZP1, ANKRD12, POLR2A, FNDC3B, SLC43A2, TAGAP, PEA15, PLAC9, GPR65, TSPYL2, ATP6V0B, MAGI1, HEG1, RPS7, LAG3, NUAK1, S100A8, RTL8C, LY6E, HLA-DPA1, CORO1C, IL1R1, TLE3, CKAP4, MS4A2, CHORDC1, CCDC88A, MLPH, ASXL2, DPYSL2, RASSF6, SPAG9, SLC44A4, CTSL, BEX4, RBM47, APBB1IP, MGST2, TPM4, GSN, ABCC4, RAB27B, FYN, PRKCH, BCL11B, NIBAN1, NKTR, PRKG1, CCN2, PCM1, COX7B, NAF1, SLC16A10, C1R, KIF13A, NDRG1, MAFF, SPRED1, DUSP4, MARCKSL1, ABHD5, ADAM9, IL33, EPS8, APLNR, GPSM3, ZC3HAV1, RASEF, SRSF11, TUBA1B, FAM241A, SSR3, SPN, RPS13, BTF3, NR3C1, TCEA1, SLC35A3, RPL5, TLR2, SAMD3, ADAMTS9, SDF2L1, LOX, LAD1, PRDM1, PMEPA1, GTF2A2, ZFP36L1, INTS6, MT1E, CPD, GCC2, TXNDC17, ILK, GNAS, NPDC1, AFDN, CD81, ISG15, TNC, RASSF2, ADRB2, ADAMTS5, ROCK2, YBX1, RAB25, GLIPR1, DST, CITED2, PTEN, MUC5B, IFNGR1, SFN, RBMS1, FFAR2, DAZAP2, SGK1, KLRC1, RGS10, TET2, KIF5B, HSPD1, CAVIN3, XCL2, MPEG1, LDHA, SERBP1, SARAF, TNFSF10, DUSP16, CD7, SRSF7, ATP5IF1, RPL21, CCL18, COL5A3, CD46, NRP2, VNN2, DDX18, S100A10, GM2A, S100A14, RPL10A, RBFOX2, LYN, PXDN, KRT7, FPR1, RGS16, MS4A4A, IDI1, BAZ1A, NEXN, ANGPTL2, KRT19, NFKB1, RPL23, VEGFA, NBL1, GFUS, GNB1, RBMX, PRDX4, TUBB4B, RHOJ, CCDC80, EIF3E, ADAMTS12, CFH, ENC1, FAM167B, IL6R, CHCHD10, OTUD1, NABP1, SHANK3, SP100, CLCN3, FBXL5, COL6A3, REL, ZNF503, MARCKS, P4HB, N4BP2L2, SWAP70, RDX, TFF3, TSC22D3, PARP9, EGFL7, S100A6, SYNE2, SELENOK, COX6C, SDCBP, ALOX5AP, PLXDC2, MAST4, KYNU, COX6A1, TMEM154, FCGRT, ZFP36L2, GZMK, G3BP1, RPL35, TMEM47, EIF1, RPLP1, DLL4, ARRDC3, RPL12, CTNNBL1, SUMO2, CELF2, ACP5, ACSL1, SLC38A2, LDB2, PERP, IFITM3, LEPROT, ZNF385D, SPON2, ACTN4, SEMA3B, ID2, SLCO2B1, CSF2RB, BST2, C11orf96, WARS1, HSPA1A, KTN1, DUSP10, GBP4, FAT1, CCL3L1, CNIH1, ELOB, SMG1, TIGIT, MYO1F, GZMA, CLDN7, ADAP2, CALCRL, CLEC4E, KLK10, MMP14, TNFRSF1A, PTMS, SEC31A, GABRP, SERPINE1, SEM1, EIF2S2, BLVRB, CTSC, MGP, KMT2A, RASA4, ZNF207, TRIM29, ASPH, RPS27A, PARP8, OAF, DYNC1H1, COXFA4, PDIA3, RBPMS, PCOLCE, PHACTR1, ADA2, DSP, TSPO, CD83, RPS21, RPL38, PCSK7, HS6ST1, PDZD8, R3HDM4, P2RY6, PPP2R5C, TPSB2, XAF1, COL8A1, DIAPH2, CYLD, TREM1, PLVAP, MYH14, EFNB2, GAS1, ISG20, PTAFR, DYNC1I2, SYTL2, TSPAN8, RNASET2, ARL4C, ICAM3, MFAP2, CBX3, PPA1, CD163, HSP90B1, NICOL1, CHN1, LHFPL2, CSNK1A1, CYB5R3, GJA1, FOXQ1, C3, S100P, LY9, CD82, PAX5, SLC7A7, CD84, RNF19B, RSRC2, SNRPD2, CDH1, PICALM, ATP6V1F, PALMD, MS4A6A, C9orf72, LACTB, MZB1, TM4SF1, PTGES3, DLC1, TESPA1, SSH2, MS4A1, IFI6, FZD4, CALM2, TMBIM1, VGLL3, ARPC2, YPEL5, MZT2B, TGFBR3, NAP1L1, PTPN7, VWA5A, TNFRSF17, NAP1L4, C1orf162, SERPINB6, TMPRSS4, ACTB, PRP4K, FNIP2, HBEGF, CD2AP, HSPA5, EHMT1, NFKBIA, PFN1, BMP2K, TANK, CYFIP1, EPHA2, SLPI, CDC42EP3, ZMAT3, PTPRE, TCEAL9, HLA-DPB1, PIK3IP1, FOS, ANKRD44, PFDN5, C12orf57, MMP7, VWF, PRSS23, PODXL, CPPED1, RPL41, B4GALT1, RPS6, CARHSP1, EFEMP1, MACF1, TUBA4A, EIF4G1, SPCS1, CXADR, LTC4S, RPS25, JPT1, KANK2, SEMA4A, HMGN1, IER5, FKBP2, LPP, CXCR5, RTN3, TENT5A, SRSF10, MRC2, HDC, PDLIM1, ABCB1, UTRN, BEX3, NACA, JUN, ASAP1, BRI3, DDX60L, KRTCAP2, PTTG1IP, RAMP3, CFL1, FSCN1, JUND, CST7, COL1A1, LMO2, KCTD12, DBI, YWHAB, STK4, AFF3, PTMA, JCHAIN, RPL4, EHD1, FLOT1, EIF4A2, HNRNPA3, FGFR1, ITGA1, TIMP1, ARL6IP1, SULT1C2, IFITM2, TPR, TNFRSF12A, YWHAE, ZC3H12D, KCNK1, RSL1D1, ENG, MCL1, CD69, PHLDA2, APOL1, PCDH17, CLNK, LAMP1, RRAD, EREG, SMS, SELP, PMP22, PARP1, SELL, EPAS1, FAP, ITGAX, HNMT, KLRD1, TTC3, TSHZ2, NSMAF, CMIP, YWHAZ, EIF3J, TEK, CYBA, CYTIP, RUBCNL, NR4A2, GNPTAB, JUNB, ATP5F1B, SAT1, ACTR3, CASS4, COX7A2, ATP5F1E, CST3, PTP4A2, MT-ATP6, ACTA2, RBM3, POLR2L, GABARAPL1, MGAT1, IGF2R, IDH1, SAMD9, BDP1, NFIL3, SELE, JAK1, PLAT, REG4, ANXA11, EIF4G2, TMEM176A, HNRNPH1, RPL24, SKP1, BCL11A, SLA, TLE5, CEMIP2, SOD2, RPS15, PLSCR1, PLD3, LILRB3, COX5B, CAPZB, LIMD2, CTLA4, MTPN, ABHD2, GBP1, COL6A1, ITGAE, S100A11, DAB2, LYL1, MECOM, FKBP1A, ACTN1, ISLR, RASIP1, CRTAP, ECE1, HDLBP, VAPA, SSR4, TMSB10, HSP90AA1, C8orf33, HSPA8, LDHB, MACROH2A1, LAP3, NDUFB4, DNAJA1, PRNP, MT-ND3, CDC42, TNFSF9, EIF5B, TIMP2, ADAMTS4, RASSF4, CHPF, ECHS1, SNX3, ATP2A2, TPP1, PROS1, POF1B, XPO6, IFIT3, ITGA3, GNA13, LBR, CEACAM6, MT-ND4L, CD24, CALM1, MUC4, IDS, ACVRL1, CXCL8, FGD5, NPM1, TP53I11, LRRFIP1, RCAN1, RABAC1, F2R, KLF10, GLUL, PRKACB, ADCYAP1, FOSL2, TNS2, CTSE, B2M, GPX4, CD6, GZMH, RPL19, NEDD9, CLMP, RTN4, LCP2, LMO7, GLA, CARD16, LIMA1, FAM177A1, NIBAN3, SAA1, RNF130, ATM, NECTIN2, MT1X, CIB1, HNRNPK, CD4, PTPRK, DYNLL1, GNG11, PHGR1, BMPR2, HLA-DRB1, DOCK5, ARF6, ATP5MG, SPI1, MT-ND1, NAA10, G3BP2, IQGAP1, RPS14, GRB2, CDK15, APLP2, WNT5A, IGSF6, INSR, CMTM2, UQCRC1, NID1, CCL4, NOTCH4, CRIP2, CD99, RHOC, WWTR1, JUP, FLT1, RALGPS2, LYST, SEPTIN6, ADAM12, RAD21, S1PR1, TCIM, MTUS1, ARHGAP18, KDM6B, ATOX1, SPATS2L, FBLN1, SFRP2, CAPG, MEF2C, GUK1, GNS, SDC4, PNRC1, ST13, GPRIN3, SELENOM, RHOA, FXYD5, LRG1, RPL14, ITPRIPL2, IRAG1, NREP, GPR171, SPCS2, ELK3, CRYBG3, NCOA7, LIMK2, IL18R1, RASSF3, GNLY, ANP32B, AUTS2, RNF213, CTNNB1, POU2AF1, NCOA3, TMTC1, CYC1, EIF3F, SF1, GREM1, ATP5MC2, LLGL2, IL7R, JSRP1, SOCS3, CXCL2, RIPOR2, CORO1A, CLIC2, PLAUR, SLC5A3, TBCA, DDX21, IL33R, CLK1, IFI27, ZBTB7A, GPCPD1, ZYX, ANXA2, HDAC7, TNFRSF13B, HECA, TCF7L2, SLC6A6, HLA-DQA1, MLEC, AHR, WNK1, ETF1, LAPTM5, SMYD3, OSTC, CDH11, RORA, H2AZ1, ITM2B, PAK2, ZFAND5, TCOF1, IRF4, MYO10, CASP4, ABCA1, CD34, HCAR2, MNDA, SEC61G, SYAP1, ADIRF, ELL2, FCGR2A, EGR1, RAC1, RPL30, TKT, TMEM238, NMT1, RAB27A, SEC61B, RILPL2, HSPG2, SPP1, TUFM, RPL36AL, LOXL2, NINJ1, ENTPD1, ARL8B, YBX3, IL4I1, ATP1B1, HMGA1, NASP, RPS6KA2, PALLD, HYAL2, TMSB4X, CLEC14A, ATP5MK, SMAP2, TPM3, IVNS1ABP, CLTB, LST1, SOX18, STK17B, SH3BGRL3, HCST, ITM2C, HSP90AB1, TPBG, PRDX6, MDK, LRRK2, IGFBP3, HSPB1, NET1, KLF7, SPIB, FKBP10, DEK, SERF2, CD28, SPARC, HVCN1, PPFIBP1, RPS5, PLAU, COL18A1, ATP5ME, ARHGAP26, CTHRC1, TM4SF18, IL6ST, GJB2, PPP1R15A, ACAP1, GSTP1, MAP1LC3B, DDX24, SOD3, RPS3, GEM, ROBO4, C2CD4B, HNRNPU, NCKAP1, POSTN, SYNPO2, SAP18, ID1, NPC2, PRF1, OSMR, CD8A, SLC12A6, FCMR, COL4A2, PKIG, MYL12B, ELF3, ANXA4, CLEC4A, CD93, MAP1B, PDZK1IP1, TGFB1I1, GGT5, FERMT1, RNF19A, CTSD, MYADM, CTSS, GRAP2, FPR2, RPL36A, IRS2, IFI44L, H1-10, IFNG, COL3A1, LAT, CD33, ASPN, LBH, SELENON, FSTL1, PFKFB3, TRA2B, SYTL3, ALDH2, SPTBN1, OTULIN, TFPI, TCF4, IRF1, OSBPL8, LRP1, RPL7A, IER2, GRN, BCL3, ARID4B, PPIB, RARRES2, SLC38A1, RACK1, OAZ1, APOBEC3G, RPS27L, PPIA, ITIH5, VDAC1, TNFRSF1B, RPS6KA3, IL2RG, SLAMF7, PELI1, ABL2, ERBB3, KDR, CD74, IL18, CCL5, MMP11, PNISR, HINT1, TOMM7, LUM, HSPA1B, RASGEF1B, MYLK, HSPE1, PDGFB, SHC1, KDELR2, ARL5B, EMILIN1, WLS, DPYSL3, CIITA, NOTCH3, ARPC3, DMXL2, IL1RN, MSI2, HNRNPC, UBE2J1, FKBP11, GUCY1A1, ATP13A3, TFF1, ITPRID2, SRGN, CSRP2, PKM, RPS20, MYCT1, BZW1, ITGAL, EEF1D, FGF7, GALNT3, YWHAG, ENAH, SNRPB, PRSS3, TTN, H2AX, POLR1F, DERL3, ERO1A, CTSH, KLK11, GBP2, TNFAIP3, TGM2, CLDN18, ANXA1, CCN4, CCN1, CNN2, PMAIP1, CERCAM, EIF3K, ATP1A1, DHX36, MAGED1, VSIG4, RUNX1, PTPRG, MAP4, TSPAN18, COXFA4L3, ADAM28, UBE2S, LGMN, HTRA3, HNRNPM, ADAMTS6, AHNAK, UBE2R2, RPS10, RAC2, THBS2, PHF20L1, SYNGR2, AP2B1, LCP1, TRIM31, RGS13, ADM, GPX2, DDAH1, LHFPL6, EML4, MSN, RESF1, CALD1, GPRC5A, UBE2D3, ADAMDEC1, COL16A1, CREG1, DOCK8, GFPT1, PLPP1, KLF9, FCER1G, AREG, CANX, TLR1, PNP, HEXIM1, CCT3, CD247, ESRP1, TEAD1, HLA-B, CRTAM, SNRPG, HMGN2, TNFRSF13C, PIK3C2A, ARHGDIB, LYZ, RPL13, LPAR6, ACSL4, RPL28, C1orf54, FTL, FCGR3B, DUSP6, INF2, ZFP36, MXRA7, FKBP9, HSPH1, TOMM20, TRIM38, ANP32A, SNX2, B3GNT5, ST6GAL1, SPTAN1, RBPJ, PDE7A, CD151, TMEM158, ANKRD28, ARAP2, GNL3, CHD4, MARCHF1, MYH9, NES, DIPK2B, S100A12, SRRM2, LAMB1, IFI16, CDC42SE1, NFKBIZ, RPL27A, SPRY4, PDE4B, GASK1B, NUMB, ARHGAP29, RPL27, CD109, MAP3K20, FAM120A, ATP6V0A2, BCL6, TRIM25, NOP56, RPL22L1, PLTP, DCBLD1, COX7A1, NR2F1, HEXB, CTNND1, TWSG1, DRAM1, LAPTM4B, NAPRT, ICAM1, MYO1B, ADAMTS2, PABPC1, TPSAB1, CXCL3, RPSA, POU2F2, KLRB1, MXRA5, DNAJB6, PLIN2, EIF3H, C1QC, NR4A1, ARHGEF12, ATP5MC3, MUC1, HDGFL3, RAB8B, RASAL2, RPL13A, CYRIA, RCN1, YWHAH, RPS29, TMC5, SLC18A2, DNAJB1, RPS23, RPL8, SPECC1, STX11, ARHGAP31, TPT1, BCAT1, CNN1, ADGRL4, BNIP3L, FBP1, NCF1, TYROBP, PDLIM3, SERPINF1, FCHSD2, BTG2, CCND1, TUBB6, IL1B, SATB1, POMP, SLC45A3, CTSA, PDGFRB, C1QB, MISP, LGALS3BP, ITGB4, SLA2, COX4I1, MORF4L1, TFEC, BTG1, RHOB, MEF2A, RHOH
